Paper: PMC10807681
Gene lists read by software from the paper's tables and supplementary files (Rummagene). Names were converted to human gene symbols, whatever the organism studied; row order is not kept.

Column: CAM4-13-e6871-s001.docx-0-Gene
Genes (17): ASXL1, BCOR, BCORL1, CALR, CBL, CEBPA, CSF3R, DNMT3A, ETNK1, ETV6, EZH2, FLT3, IDH1, IDH2, JAK2, KIT, KRAS

Column: CAM4-13-e6871-s001.docx-0-Gene_1
Genes (17): MPL, NF1, NPM1, NRAS, PHF6, PIGA, PTPN11, RUNX1, SETBP1, SF3B1, SRSF2, STAG2, TET2, TP53, U2AF1, WT1, ZRSR2
